Paper: PMC5987482 (part 13 of 15)
Source: Rummagene, which extracts columns of genes from supplementary tables. Genes are given as human symbols even where the study used another organism, and not in the table's order.

Column: 12864_2018_4810_MOESM6_ESM.xlsx-comb_Risk_down-Table_S6_Haplotype_specific_gene_enrichment_analyses_based_on_re-extracted_DEGs_of_the_CCHCR1_cell_lines_Combined_Risk_DEGs_downregulated
Genes (939): NFIX, ZNF564, CLOCK, NPFF, SLC18B1, AFF2, SACK1B, SATB1, FBXO5, RABGAP1L, CD109, MEI1, SEMA3C, SYNJ2, ZNF189, ACSF3, ZNF148, SAP30L, ZNF677, DOP1A, RCCD1, FUT8, OVOL2, RDX, CCDC110, HPS3, DSC2, RGL2, ZFAND5, ZNF217, AMH, KIF5C, HMG20B, NOL4L, TUSC1, PLXNA3, MYB, IFNGR2, PI4K2B, ARL8A, DSE, PPP1R9B, GPHRB, NFKBID, SLC2A3, ZNF439, MAPKAP1, FBXL20, TPST1, MTMR6, MRTFB, TOR1A, LIMD2, STX11, INTS8, KCTD20, CPA4, ECEL1, IGF2BP2, TRIM2, PCED1A, SRGAP2, ZBTB39, CSF1, CHPT1, NAA35, LRP6, MAL2, ATXN7L3, MED18, HLA-DPB1, RESF1, RABL2A, DHRSX, ST3GAL5, H2AC17, UBAP2, TTC21B, RPL39L, CLMB, PILRB, DNASE1L2, TTC3, CCDC88A, SKIL, CARD6, ZNF221, ZKSCAN4, MYO5C, PNKD, SLC71A2, HSPA2, NID1, LRCH3, ITPRID2, ANKRD24, SPATA6L, NR2F2, UCKL1, SLIT2, MAOA, IQCJ-SCHIP1, IL11RA, NPAT, KIF3A, PIPOX, SERP2, PRRT2, RHBDL3, OSBPL2, HLA-B, ADAMTS13, CHD9, RFX7, PALM, PPP1R26, RALGPS1, ARFGAP3, SLC11A1, SERAC1, PRRC2B, ST20-MTHFS, ZNF117, FUT2, ZFYVE27, TNRC6C, SIRT5, ANKRD23, BHMT2, SUSD1, STK36, ZDHHC2, CEP350, RALGAPA2, PDGFC, CMIP, ZNF106, SLC44A1, NUP210, GOLM2, BMPR2, AKAP5, ZNF681, STX1B, DAPK1, SEC24B, CAAP1, RRAGB, FN1, TTC39B, UBR3, PLPP6, EMCN, CASZ1, FHIP1B, TWIST1, ADAMTS5, GBE1, GUCY1B1, TMF1, PDE4DIP, RRAS, SNX13, C1R, C6orf136, ANK1, ZNF862, JAK2, DPY19L1, TMEM120A, SLC24A1, SCAI, PBX3, ENOX2, GPRASP1, PDPR, ZNF611, MAP2, SAMD8, DIAPH3, RBPMS2, LIMS3, B4GALT6, ZNF83, NLRP3, NFX1, ABCB8, EEIG1, ZMYND11, GPR37, SFXN3, SYCE3, MAP3K12, TLN1, MAP2K4, SORBS1, ANKRD50, FLRT3, PEX39, SOX9, MKX, FBN2, CGA, RNF180, ZBTB6, LONRF2, FADS1, DVL3, MTCL2, ARHGAP35, PAG1, ASF1B, ERCC6L2, NECTIN2, AGAP9, KAT6B, GBA2, KIRREL1, PKP4, TBL1XR1, DNER, KDSR, ERP44, RNF122, SLC16A9, EPS15, GADD45G, TMEM245, ZNF160, UPF1, RASSF7, PRR7, WBP1L, DPYSL2, SLC30A10, SYDE1, GTPBP2, XIAP, PIK3C2A, ADAP2, NAAA, TRAK1, ID4, ZNF292, ZNF232, DNAJB5, MAN1A1, LTK, EFCAB14, SKIDA1, SEMA4F, HPS1, RAP1GAP, CYP2R1, FXYD6, POLA2, CDK19, PTBP3, HAPSTR1, UPK1A, PGBD1, RNF182, KIF1A, NUTM2D, MEIOC, PABIR1, CDC42BPG, VIPR2, ZNF594, NUDT22, BEND2, ARPC5L, STXBP1, PHOSPHO2-KLHL23, MBD2, ASB13, HIVEP1, MACO1, RBM6, MYO1D, PPM1E, PKIA, SLC40A1, ZNF395, FAM222B, IFNAR2, RBM24, ZNF672, AMOT, CD2AP, ZNF91, IRF2BP1, EEF1AKMT3, ATP2B4, HDHD3, RNF20, KRT15, IQSEC1, QKI, NT5M, NGEF, PRR5, GOLGA2, CARD19, GRHPR, TDRD7, LHX2, SERTAD2, IGF2R, SRD5A1, TSC22D3, PRSS3, NAB1, GNAZ, ADAMTSL2, RAB40AL, GNS, LLGL2, GPC1, GAS7, SAMD4A, NXNL2, ZNF449, PHF12, BRD3OS, CELSR2, TAP1, LRRC75A, PLXNA4, SYCP2, UFSP1, HLA-E, KIF18B, LRRC1, KLF15, SAMTOR, SPINT1, CDK5RAP2, PARD3B, SLC2A14, MLKL, ANKRD44, RELT, ARHGAP17, UHMK1, ZBTB22, ZNF48, TRIM7, CCDC186, FBXO25, TMEM129, ORAI3, PCDHA7, SPIN3, CEP112, POMT2, KCNK1, IGSF3, RIMS3, RNPEP, RPS6KA1, ANKRD33B, PDPK1, ERVMER34-1, IPPK, HACD1, CAMK1D, RPS6KC1, NATD1, MERTK, MCUB, CKLF, ADCY7, NHSL3, SCARA3, BEND7, CCDC178, JAK3, HMGN1, KIF24, ZNF433, DSC3, SLC16A14, IFT81, PIP5K1C, VPS33B, ZNF532, ZER1, ZNF20, BAG4, CLDN7, MLH3, ERO1B, NFIB, C3orf70, SHE, COL25A1, TRAPPC14, TMEM127, KDF1, RAPGEF4, RADX, CARD9, KIF27, TRMT2B, PXDN, EPHB6, DYNC2I2, ZSWIM6, GALNT3, MLLT1, EPHA4, SLC12A7, PLPP2, CA11, ZNF627, TMOD2, KRTCAP3, SPTBN2, RCOR3, SLC66A2, FBXO41, SKI, PTTG1IP, RALGAPB, NR4A2, HSBP1L1, ZNF253, F8A1, C19orf12, FGD1, MYO1C, KCNMB3, ARHGAP21, ZDHHC20, LEP, TMBIM1, SLC27A6, KLHDC9, ZNF486, TAB2, PSIP1, HLA-C, HYAL3, TRIM34, PRDM10, FAT3, RAB3B, RND2, ANKRD40CL, CPLANE1, BOLA2B, USP20, PGP, ATP2A3, TERF2, CLUL1, ANKRD10, CAMK2N2, FAM89A, ENTPD7, ARHGEF7, KDM5A, GPC3, TLE4, ITGAV, C9orf40, RAB5B, PLEKHG4B, RCN2, HNRNPU, WIF1, HMCN1, BICD2, FNBP1, CPEB2, ABI2, SEC63, PPP3CA, GIT2, RIC8A, RAB27B, HSF2BP, ATP13A3, APOD, SOX6, ANKS6, HERC5, NBPF11, ENDOV, PINK1, RAPH1, INA, USP40, UNC119, ANXA11, BRINP2, TOPORS, TUSC3, TRAF4, DOLK, ITPRIP, GBGT1, TMEM263, SCEL, C20orf96, KLHL9, LIFR, CENPI, FOXM1, GID4, FSTL1, PROSER3, RCBTB1, FBXO42, CMTM6, LBH, DHTKD1, SEC16A, HDGFL3, ZNF280B, GOLT1A, HMGCS1, LARP1B, GMCL1, MMP24, SORT1, KLHL42, CDKN2B, NINL, TMTC1, ZMYM4, PDE8A, RPS6KA5, AKAP11, ATP8A2, RIGI, LAMC1, CNTRL, ZNF700, PPP3CB, GOLM1, SORBS3, MIB2, HIGD2B, F8A3, PRKACB, SETMAR, EEIG2, VPS13A, FOXN3, SLC9A6, FAM156B, AP4E1, CTAGE9, CCSER2, BMERB1, SLC26A11, EIF4E3, WIPI1, TPBG, CDK3, MYEF2, TRIP10, PGAP4, NEBL, CYP2C18, WFS1, PHF2, TMEM268, KMT2C, PALM2AKAP2, ZNF385B, ARFRP1, TMEM42, BRF1, ADAMTS2, IRS2, PRRG1, SPATA13, ZNF165, KRT6B, RBM43, ZDBF2, SMCHD1, NXPH2, LOC728392, PABIR2, SYTL5, SLC16A13, SETX, NKX2-5, LRRFIP2, ALG2, YTHDF3, NYNRIN, CILK1, MFGE8, DAPL1, GNB2, MTSS1, HGSNAT, MFSD12, STC1, INSIG1, FAM110B, GNPTAB, NPC1, COBLL1, DNAJC1, OCRL, MARCHF5, ANKRD20A1, TBXAS1, HIBADH, ARNT2, SSBP3, CPTP, RABGAP1, GFI1, ACSS2, TCEAL2, ARL13B, UBE2R2, GCNT1, PGK2, H3C4, MEFV, GPR137B, EMID1, EML3, TBC1D13, C2orf69, SPIN1, ABCB10, ACP7, PRKD2, HBQ1, ZNF816-ZNF321P, APCDD1, ZNF667, MELTF, OBSL1, AP3B2, NBPF3, REEP3, EBF4, UVSSA, LPP, REV1, AQP3, CNTNAP3B, GAPVD1, ZNF586, PCSK1, PIP4K2B, SAMD13, LGALS3, TBC1D8B, ZNF737, CNTNAP2, ABHD17B, ASXL3, INTS6L, CDC14B, HSD17B7, TBC1D3, JADE1, BAIAP3, NSG1, PDK1, ABHD1, EFNB3, DENND4C, SVBP, MMAB, SYMPK, AIDA, WSB2, ZDHHC12, SIM2, MAPK8IP1, RBM17, NLGN2, MAPK8IP3, HLCS, SMC5, LMNA, SPIRE2, FAM3C, MIA3, KLHL23, PRSS12, RAB21, RXYLT1, LMAN1, SLC1A1, UBE2NL, COL4A4, TBK1, PDZD8, HOOK1, CTSF, CCDC92, INPP5J, NR4A3, AUH, STX17, EXPH5, BAZ2B, SSH3, HOXB2, BACE1, WDFY1, PLEKHG1, ANKRD18A, NCOA1, C9orf43, SLC25A1, MAMSTR, GPSM2, INPP4A, PPP6R1, SP8, ARL5A, CD58, BCL3, FAM199X, SLC49A4, LPL, MLLT10, MAPK4, KHDC1, FBXO17, AHI1, MAP3K20, TMEM178A, BNC1, SLC9A7, ELF4, SPART, SLC2A10, JHY, PARVB, ZNF563, MTMR10, REEP2, ZNF25, CEP55, CTNNBIP1, PCDH19, FBLN5, UROS, ESYT2, CABYR, PLAAT1, GOLGB1, CACNB3, TWSG1, IGFBP7, TMOD1, TMEM260, RPTOR, SUN2, SPAG6, IKBKB, RBL2, PCIF1, CPD, PFKFB3, KBTBD4, GMIP, BOD1L1, LIAT1, CRYBG2, CDK18, GATA2, ACD, SCD5, TMEM183A, IBTK, SYCE2, SH3KBP1, NEO1, BAALC, SMARCAL1, SLC36A4, MPHOSPH9, NR2C2, LRP4, EHD2, LPIN1, ZBTB8B, AEBP2, CLCN5, FBN1, IRS4, PDK3, UNC93B1, KBTBD2, BASP1, E2F7, ESRP1, CMTM4, ST6GAL1, CREBBP, GNG7, MMD, HECA, ABCB4, RAI1, KMT2E, TIMP2, USP27X, IRF2BP2, BRD10, PXK, DND1, LRRC8A, FEZ1, SRL, SLC35F5, FFAR2, LRRC8C, PDCD7, PAXBP1, PUM2, H2AC12, ZMYM1, ZNF525, DRC12, ZNF711, ELP1, TP53INP1, TMEM45B, NEK6, RAB43, SDR16C5, HTRA1, ZFP91, SCN2A, ARHGEF35, LGR5, TP73, CCDC15, RAB14, AIFM2, SLC22A23, ANKRD26, RFK, ATP9A, GKAP1, SP1, RAPGEF2, CD70, CCDC122, FOCAD, AKT3, ABCB1, SMTNL2, MBP, ANKRD13A, C4A, ADAM9, RELCH, AGFG2, RNF207, MNX1, ASPM, HPCAL1, PPP2R2C, ZNF608, C21orf58, BRD3, AP1AR, ADAMTS1, TRAM1, PHTF1, DLK2, TXNRD3, EDEM3, NIBAN2, CTSV, TMEM8B, PRDM8, FRY, CRLF3, PTAR1, SLC10A4, QSER1, THBS3, ZBTB14, SLC25A24, SPINK2, DHX32, DNM1, MSANTD3, PLEKHA3, CHIC1, ZNF500, ZNF468, SLFN5, SFRP1, DIP2A, CENPB, TMEM170B, MFSD1, IFT74, ANKRD37, TGFBR1, SLC7A8, ZNF518A, TMEM184A, BCL11A, HOXD3, ASH2L, VGLL3, FOXB1, CARF, BHLHE40, LARGE1, ABCC10, FKBP15, GEN1, ACTR1B, TEX10, STEAP1B, HOXB3, C10orf67, CARMIL1, FAM120A, GPM6A, IL15, SEPTIN10, LAMB2, AGPAT1, PSD3, ARHGAP23, PRUNE2

Column: 12864_2018_4810_MOESM6_ESM.xlsx-comb_Risk_down-Unnamed_4
Genes (18): PDK1, PLXNA3, PPP3CA, PPP3CB, EFNB3, DPYSL2, ID1, SEMA4F, EPHA4, SRGAP2, NGEF, EPHB6, BMPR2, SLIT2, SSH3, RRAS, SEMA3C, PLXNA4

Column: 12864_2018_4810_MOESM6_ESM.xlsx-comb_Risk_down-Unnamed_9; 12864_2018_4810_MOESM6_ESM.xlsx-Risk_Up_Down-Unnamed_13
Genes (1041): SNX13, GOLGA8B, SPINK2, NAAA, MTSS1, SPTBN2, TMEM129, CDS2, PTPN13, KLHDC9, CPLANE1, MAP3K12, KLHL42, PRSS12, CNTNAP3B, BRD10, PCED1A, NPAT, ETNK1, CACNB3, TDRD7, NR4A2, TNRC6C, ZBTB14, SP1, FBLN5, CRYBG2, MEIOC, MIB2, ATP2B4, HOXD3, SLC11A1, UCKL1, CCSER2, FOXN3, TMEM256, LTK, ABI2, ELF4, SPATA6L, TPBG, ELP1, TBC1D13, PTPRM, HERC5, CARD9, ZNF608, CLCN5, ZBTB22, SURF4, KLHL23, CELSR2, MTMR10, ABCC10, SPAG6, FNBP1, CCDC92, ASH2L, EFCAB14, EBF4, ITPRIP, P4HTM, ARFGAP3, TAOK1, BRD3OS, HDGFL3, FBXO41, PDCD7, SORBS1, CHIC1, JAK3, PGAP4, HOXB2, PKIA, KRT15, STX17, TUSC1, NPC1, PHF12, SLC7A8, ZNF564, AHI1, CCDC186, PIP5K1C, MACO1, SEMA3C, FBN1, SAMD8, RABL2A, SLC12A7, RAI1, SETMAR, RNF180, ATP8A2, TMEM127, EXPH5, BRD3, SCD5, GUCY1B1, C9orf40, TRIM7, CDK5RAP2, RIMS3, TMEM184A, LAMA3, ABCB4, BRINP2, MPHOSPH9, KDF1, ZNF711, TBK1, ERP44, NUDT22, ZNF117, DSC2, MAP2K4, KRTCAP3, FAT3, TRIM2, KLHL9, PXK, DOP1A, SERAC1, UBAP2, NSG1, BAALC, TRAM1, PIK3C2A, SLC9A7, TMEM268, AEBP2, ANKRD20A1, AP1AR, SRGAP2, APOD, BNC1, ZNF737, BSDC1, SIRT5, LRRC8C, ACSS2, BCL3, RIGI, RNF182, TLE4, ZFAND5, DNAJB5, AIFM2, DIP2A, KMT2A, ST6GAL1, IQSEC1, ZNF594, MMP24, RAB5B, POLA2, NKX2-5, PRSS3, VPS13A, DIAPH3, COL4A4, TMBIM1, ZNF292, H2AC17, SAMD13, LARGE1, IRS4, HMGCS1, SLC40A1, AKAP11, CAMK1D, NFX1, CLIC4, KIF5C, C1R, CASZ1, SLC2A3, HPS1, ERO1B, APCDD1, USP40, RBM43, SFRP1, CDH3, RRAGB, H2AC12, DRC12, ARHGEF35, TMEM45B, RCCD1, RAP1GAP, TMTC1, ZNF700, WSB2, FUT2, SYCE3, ADAMTS13, INA, ATP13A3, LGR5, CARMIL1, ARL5A, NRBP2, OVOL2, FAM89A, ZNF627, RCN2, PCIF1, ZNF165, KBTBD2, GOLGA6L9, SPART, ZNF83, ATP9A, HSF2BP, CABYR, TRIM34, ENDOG, MDC1, ADAMTS2, SLC25A1, RRAS, PDE4DIP, PPP6R1, FOXB1, PSIP1, SPATA13, SEC16A, STK36, RND2, LONRF2, TMEM169, INTS8, AGGF1, MBP, MLKL, MAP2, SVBP, MCTP2, IGF2BP2, IGSF3, AP3B2, KCNK1, NGEF, PGBD1, SLC71A2, GKAP1, NBPF11, ZNF385B, TMOD1, NFIX, TMOD2, ALG2, RELCH, DNM1, MEFV, GPR37, ZDHHC2, RALGAPB, TERF2, FRY, NAB1, ENOX2, ANKRD13A, CGA, ORAI3, SERP2, IRF2BP2, SOX9, CLUL1, RESF1, ZBTB6, RAB40AL, CAAP1, BHMT2, INSIG1, PALM2AKAP2, SATB1, KLHL5, SACK1B, ADAMTSL2, STC1, INTS6L, ARHGAP21, SLC9A6, SMARCAL1, SFXN3, ST3GAL5, DAPL1, UNC93B1, SMCHD1, TBC1D3, RBM24, ARL13B, PIPOX, PNKD, RPTOR, TMEM183A, FAM156B, QSER1, XIAP, PLEKHA5, TMEM42, ACTR1B, DOLK, TMEM245, PGK2, SLIT2, PGP, PBX3, RFX7, UBE2R2, SYCE2, ZNF148, FIZ1, SYDE1, NATD1, GTPBP2, ZSWIM6, PRR5, ZNF280B, PABIR2, MERTK, AIDA, SLC36A4, C9orf43, RBP4, CTSF, RBM6, WBP1L, SAP30L, GNS, TMEM120A, GID4, NR2C1, DHRSX, ERCC6L2, SLC22A23, TAPBP, RAPH1, PAG1, HYAL3, F8A1, NEO1, ZDBF2, UFSP1, CYP2R1, MYB, ZNF667, TUSC3, SAMTOR, ZNF221, IKBKB, FN1, TLE1, GOLT1A, IL11RA, CCDC120, TGFBR1, RDX, PROSER3, CREBBP, FSTL1, MYO1C, FBN2, PHOSPHO2-KLHL23, TWSG1, SKIL, SYCP2, LMNA, ANKRD44, CA11, EEIG2, ZNF500, RNPEP, SLC16A14, SEMA4F, CDK18, GOLM2, ZNF468, CAMK2N2, RCBTB1, LRP4, TMEM170B, TIMP2, GCNT1, MAPK4, WIPI1, RPS6KA5, ACADVL, GOLM1, JHY, GPSM2, MKX, SHE, TAP1, SRD5A1, MEI1, GPHRB, KMT2E, FHIP1B, ITPRID2, INPP5J, RALA, RNF207, ADAMTS1, H2AX, SLFN5, CDK3, JAK2, URB2, ACOT1, NIBAN2, RAB3B, NPFF, C19orf12, SEC63, SERTAD2, CTSV, SPIN1, SLC25A24, SLC44A1, ADAM9, LRRC75A, RCOR3, SORBS3, GNAZ, IFT74, GNB2, ZNF75D, TBL1XR1, FKBP15, PDK3, RBL2, SYNJ2, DENND4C, HLA-B, GNPTAB, ESYT2, FBXO42, BACE1, HSPA2, MSANTD3, MIA3, PDK1, KIRREL1, UVSSA, ABHD13, HACD1, LRCH3, ZNF532, NLRP3, TP53INP1, NXNL2, ZDHHC12, MNX1, KLF15, FBXO17, VCP, TWIST1, ZNF20, AGAP9, ZKSCAN4, DND1, INPP4A, TPST1, EPHA4, KCNMB3, F8A3, KCTD20, AMH, ZMYM1, EMCN, ZMYND11, WIPF2, VPS37A, LMAN1, UPK1A, ZNF217, SKI, MTMR6, SPINT1, DNASE1L2, SCEL, PARVB, SCAI, RFK, ANKRD24, HSD17B7, IQCJ-SCHIP1, ESYT1, AKAP5, BOLA2B, ATP2A3, CPA4, LIMS3, RALGPS1, ABCB1, MAPK8IP3, ZNF512B, ARHGAP12, DSE, SLC49A4, FAM110B, SDR16C5, HMG20B, ZNF253, ACP7, ZFP42, PLEKHA3, RHBDL3, UNC119, BMPR2, RGL2, KBTBD4, ZNF25, PLXNA4, PPP3CB, C21orf58, CYP2C18, ARPC5L, RTL4, REV1, IFNGR2, EEIG1, LRRC8A, C10orf67, BHLHE40, ITGAV, ZNF433, KLHL7, PRKD2, ASPM, LEP, PLEKHG4B, PABIR1, CEP350, RIC8A, LGALS3, ITM2B, CENPI, CILK1, ARFRP1, CXADR, PLXNA3, ATAD5, SSBP3, AP4E1, PCSK1, CCDC110, ECEL1, THBS3, EPHB6, CHD9, PTK7, DHTKD1, SLC16A9, WWC3, ZBTB8B, ANKRD40CL, DPY19L1, PFKFB3, MED18, LIAT1, SLC10A4, AGFG2, SCN2A, TMF1, RBM17, RADX, UHMK1, STEAP1B, MAOA, MAPK8IP1, ANKRD50, ZNF160, ZNF681, SNAPC3, INPPL1, SLC30A10, SEC24B, CD58, HIGD2B, ATXN7L3, CARD6, MAMSTR, GPR137B, TMEM8B, SYTL5, PDPK1, CDK19, CNPY3, GMCL1, PIP4K2B, DVL3, SLC66A2, RAPGEF2, ID4, TSC22D3, KDM5A, ESRP1, USP27X, AUH, PGAP1, BAZ2B, GAS7, ZNF486, CD2AP, ST20-MTHFS, ZNF518A, ADIPOR2, PSD3, IL15, TRIP10, PEX39, SNX4, AMOT, KIF3A, TTC21B, EFNB3, EIF4E3, IBTK, OSBPL2, SLC1A1, RPS6KA1, POMT2, BICD2, SUN2, SPIRE2, COBLL1, FAM199X, SCARA3, MBD2, GPM6A, ANKRD10, HDHD3, ARHGEF7, FLRT3, SLC27A6, PRRG1, GIT2, HTRA1, SLC24A1, BASP1, PARG, RAB27B, PALM, BAG4, CCDC15, SP8, MIDN, CTAGE9, PRR7, TCEAL2, UBR3, GMIP, SURF6, MYEF2, SYMPK, SUSD1, FXYD6, FOXM1, NEK6, UBE2NL, SLC2A10, PPM1E, PI4K2B, CLOCK, HIVEP1, KIF24, PHKA2, LHX2, GATA2, HLCS, RALGAPA2, FAM3C, RNF20, NECTIN2, NFIB, KIF27, PRDM10, MMD, HLA-E, LLGL2, FBXO25, CDKN1B, MFSD12, BOD1L1, ANKRD33B, IGFBP7, SPIN3, GBE1, CNP, CENPB, DNER, H3C4, SMTNL2, GFI1, NAA35, SCAPER, CDC42BPG, NEMP2, SKIDA1, ABCB10, CEP55, MAPKAP1, HECA, SMC2, GLE1, ZNF395, PDGFC, ZFP91, CDC14B, MYO5C, HAPSTR1, PCDH19, HNRNPU, SOX6, TOR1A, ATP10D, PDE8A, ADAP2, VPS33B, ABHD1, PLEKHG1, PTTG1IP, NYNRIN, COL7A1, DLK2, DYNLT2B, PKDCC, UROS, ANKRD18A, ZNF91, HMCN1, MELTF, MRTFB, ZDHHC20, KMT2C, EHD2, SLC35F5, NT5M, UPF1, SIM2, SEPTIN10, CCDC122, GNG7, MAL2, HLA-C, GPC3, ERVMER34-1, PARD3B, KHDC1, CPTP, NUP210, VIPR2, DSC3, MLLT10, PKP4, KDSR, RXYLT1, CPEB2, ARHGAP35, PDPR, RABGAP1, AKT3, VGLL3, TEX10, ZMYM4, ZNF439, PHF2, PHTF1, NR4A3, SH3KBP1, GBGT1, RPS6KC1, NCOA1, ASB13, NEBL, NID1, RALGPS2, HMGN1, ZNF862, HGSNAT, ACSF3, TLN1, ADAMTS5, PPP2R2C, HOXB3, LIFR, TMEM260, MAN1A1, LRRFIP2, FAM222B, GEN1, PDZD8, ZBTB39, TTC39B, AQP3, RAB14, PINK1, SMC5, MTCL2, CD70, PLAAT1, ARL8A, WDR6, LAMC1, AGPAT1, TOPORS, CDS1, ANKRD26, KIF1A, RSBN1, SLC16A13, ZER1, MLH3, KRT6B, NOD1, NUTM2D, ZBTB21, MEIS2, GAPVD1, USP12, BRF1, BMERB1, SAMD4A, ENTPD7, ABHD17B, PCDHA7, RAPGEF4, CTSL, ZNF106, TRAPPC14, MRGBP, PAXBP1, OBSL1, C4A, LAMB2, ANK1, UBN2, DHX32, GOLGA2, ZNF586, LIMD2, REEP2, CDH1, ZNF611, LRRC1, QKI, LRP6, BCL11A, ARHGAP17, GOLGB1, CEP126, LPP, ASXL3, ZNF449, HBQ1, RPL39L, STX1B, PILRB, SETX, PRUNE2, MMAB, PRRT2, USP20, NLGN2, FAM120A, ACD, LOC728392, MLLT1, GBA2, CSF1, RNF122, TNFRSF19, APBA1, CPT2, AFF2, NBPF3, EML3, NR2C2, PTAR1, TMEM178A, FBXL20, SORT1, GALNT3, SSH3, ARHGAP23, ZNF677, HPS3, CRLF3, CARF, KRIT1, BTG1, ADCY7, HOOK1, CLMB, PRDM8, PRKACB, ZNF48, GPC1, ZFYVE27, ENDOV, HSBP1L1, RASSF7, IPPK, CMIP, DPYSL2, MFGE8, WDFY1, SPR, B4GALT6, FUT8, ZNF563, SRL, PUM2, TBC1D8B, CACFD1, GADD45G, RELT, ANKRD37, MARCHF5, RBPMS2, SLC2A14, NR2F2, CPD, GPRASP1, WFS1, DYNC2I2, TRAF4, FFAR2, MDFIC, BAIAP3, C3orf70, EDEM3, STX11, TRAK1, LPIN1, CNTRL, APOBEC3D, TXNRD3, SLC26A11, C2orf69, MCUB, C20orf96, DNAJC1, MAP3K20, MFSD1, EMID1, MYO1D, IFT81, CHPT1, CEP112, OCRL, CNTNAP2, IRF2BP1, CLDN7, HPCAL1, PRRC2B, CCDC88A, EEF1AKMT3, JAM2, ABCB8, DAPK1, RABGAP1L, ZNF232, REEP3, LBH, LARP1B, PLPP6, FGD1, IRS2, ZXDB, IGF2R, KAT6B, SEMA4D, SIX2, NOL4L, FADS1, GRHPR, ZNF672, PPP3CA, CMTM6, CKLF, EPS15, PXDN, BEND7, CMTM4, TAB2, TRPM8, CCDC178, IFNAR2, TRMT2B, PPP1R9B, ANKRD23, KIF18B, NXPH2, ANKS6, FBXO5, E2F7, HIBADH, NFKBID, ANXA11, SHKBP1, BEND2, TMEM263, SLC18B1, TTC3, ASF1B, RAB43, NINL, AMPD3, C6orf136, CDKN2B, CD109, WIF1, ARNT2, YTHDF3, COL25A1, NHSL3, FEZ1, PPP1R26, ZNF525, TBXAS1, TP73, PLPP2, RAB21, ZC3H12C, CTNNBIP1, HLA-DPB1, PTBP3, ZNF189, LPL, FOCAD, NOG, STXBP1, ZNF816-ZNF321P, ENTPD5, CARD19, JADE1

Column: 12864_2018_4810_MOESM6_ESM.xlsx-Risk_Up_Down-Table_S6_Haplotype_specific_gene_enrichment_analyses_based_on_re-extracted_DEGs_of_the_CCHCR1_cell_lines_Combined_Risk_up-_and_downregulated
Genes (1213): NUDT15, XRRA1, UBALD1, MUC22, FOXI3, SLC8A1, ZNF777, CNIH1, SLC25A28, NXT1, ZNF80, LAT, HTRA4, OXNAD1, GSDMD, EGLN3, PLCB3, C12orf43, DOHH, UNC79, XYLT1, CD44, NSMCE2, RPUSD4, THEM6, SYNPO2L, FAM156A, PLCXD2, SMIM3, FBXO22, PLPP1, MYC, SLIRP, ZNF79, REEP6, TNFRSF12A, FHIP2B, LHFPL5, AMDHD2, G0S2, LAT2, FAM171A2, PLCXD3, CHMP4A, DSG1, PLGLB1, SPDYE5, MGLL, ITGB5, DDX41, KCNJ14, PTGFR, NAGS, PELI3, NCKAP5, PANX1, BARX2, TMEM191C, ZFAND1, NPAS3, RAVER1, PLD2, ADK, CLK4, METTL1, SLC4A11, PLCB4, C1orf74, FABP6, COL9A2, NAT2, CHMP1A, PRDM16, GAS2L3, FAM149B1, SERPINE1, DUS2, ZFHX2, QRICH2, VPS4A, CUX2, HAX1, ZRANB3, UBE2D2, NIP7, PITPNC1, ZNF550, CLK1, SOX12, SYDE2, BEX5, SLC25A29, ATP6V1E2, GLB1L, NAGPA, CEP170B, HEATR5B, ZNF789, FOSL1, RFXANK, RSL24D1, HECTD3, IGSF1, MRPS27, H2AC14, ITGB1BP2, COMMD10, DNLZ, SNN, SLC27A5, PDSS2, APOBEC3H, PHF21A, ABHD8, ALDH3B1, C12orf60, ROR1, PSMB6, MBNL3, PPRC1, TIPE3, PDX1, ASRGL1, AKR1B1, METTL2B, PSMD3, BDNF, ABHD14A, HCAR1, TRIM62, CPNE9, PIK3AP1, GRB14, AMBRA1, SRA1, WDR41, STC2, GPX8, ZNF668, RIMBP3B, DGKQ, ODAD3, RHEBL1, DSG3, SFRP5, TCHP, ANXA8L1, CORO7-PAM16, XPNPEP3, TMCC2, FAM131B, PGR, XYLB, PF4, BIN1, STXBP5L, P2RX7, PTRH2, KIF5A, PAQR4, ATG4D, TMEM266, TMEM62, CENPM, PCDH11Y, C11orf68, PADI2, EPHA6, FBXL6, ZNF589, CNTNAP1, IQCH, MAP1S, LRRC23, GEMIN2, FBXL19, DCAF5, ZBBX, TUBA4A, SLC7A5, GCC1, IMP4, LRRC37A3, KCTD6, NDST1, ZBTB12, ADAP1, LMOD1, DCAF6, WDR74, IL4R, HDAC4, ZC3H12B, KAT5, PLA2G4A, C1orf141, ZBTB16, GPC2, OSBPL7, INTU, ZNF526, WDPCP, BRSK1, ADRB2, NR1H4, KLHL28, TRIM47, EIF3I, CHRM3, UBIAD1, SH3BP5L, SSR3, DUSP8, IFITM1, FAM133A, LRP5, ZNF335, PDIA5, VRK2, BEGAIN, CHAC2, CCDC136, MRPL2, RPS6KA4, EPRS1, H4C4, REEP5, LIN7A, SERPINB7, TATDN1, BLOC1S2, FGL2, SH2D5, DLX1, MRPS22, NAP1L2, CLEC2D, PRDM14, HLA-DOA, GADD45B, VSNL1, TUBGCP2, SLC14A1, SGK3, NFKB1, PLA2G10, ERH, E2F8, TLN2, TOB1, E4F1, TTL, PLD6, METTL15, NKD1, NDUFAF3, GLTP, TEC, LIN52, GNPTG, OR11A1, TELO2, MME, KGD4, SLC12A3, IKZF5, NAA20, ATE1, RAD9A, DYNLL2, TSEN15, SLC39A1, LDHB, NHERF2, SOSTDC1, MRPL40, SLC25A34, CYP4V2, AVL9, KRTAP19-1, NDUFB9, ARMC10, DSEL, ARG2, ABTB2, PRDX1, NANOGNB, RCC1, ERCC8, C6orf132, TIGD5, SEMA6C, PPP1R42, SLC9A9, MYO1E, CD36, VEGFB, SPC24, NWD1, TGFBRAP1, SNCG, RANBP10, PRORP, COA8, SERPINB4, ACTC1, EEF2KMT, MYL5, MCF2L2, FST, POLR2F, KLB, ZP3, NPM1, SELL, PAK5, TLR6, APLF, TFEB, RFX1, CCNK, TMEM145, EPHB1, CMPK2, CCDC7, ZNF613, S100A7, RAD52, LZTS1, SERPINB2, PAPOLB, NOPCHAP1, RPP40, SLC44A4, ZNF251, TIMM8A, FAM120C, MRPL39, ETV4, SPSB4, TM4SF1, TMEM150A, GDA, CYCS, ZSCAN5A, TNFSF9, EXT1, TLL2, CABP4, TUBGCP4, DDX60L, MIPOL1, TLCD4, RASGRF2, TNIP2, RPL26L1, OXCT1, KRT6A, R3HCC1, PA2G4, TRAIP, DDX1, LY6G6D, TNIP3, PTGER3, EEF1AKMT1, TMEM171, IYD, GPR176, UTS2B, KLHL4, SPRYD7, PALMD, AGO3, PDCD11, BBS12, ZNF827, ADORA2A, CRTAM, TMED8, SLC24A4, RPS27L, DCAF8L1, SESN3, LYRM7, CHAC1, ZNF695, BZW2, CYRIB, PPP1R2B, SMYD3, FNTA, EMP3, ZBTB46, PTPN23, CDH7, NME1-NME2, SCNM1, TM6SF1, ATF7IP2, MED15, DAPK3, SULT1A2, CHCHD7, ALKBH7, CLMP, IFI27, CDC123, EOMES, NAPRT, SLC7A6OS, MTHFD2L, PLA2G15, PRAG1, BANP, SLC45A3, GPR153, MRPS5, PACRGL, ZNF18, DTX4, GALNT18, MACROD2, TXK, TNR, HLA-DMB, SUGT1, SHISA2, COQ2, SLC2A4, SRM, PNPT1, LRRC36, BRME1, MAGIX, SLC26A4, PHC1, MEX3A, B3GAT1, PROK2, SPINK6, SNTB1, PRKCD, SEC14L5, RPF2, SPX, EIF2S1, TVP23A, PALM2AKAP2, GLI4, ABCC2, ZG16, ZNF669, XBP1, SNX15, HSPA4, SDCBP2, PSTK, PDF, MED25, EPPK1, ZNF630, PLIN5, LGALS4, CCDC74B, NOX4, SH3RF2, ATRIP, MARK2, PPP1R14D, ZNF420, MBIP, CHODL, FIBIN, FOXD2, DEF6, ZNF282, IL17RC, NPM3, ITPKA, LRRC45, NOB1, PRRG4, NALF2, SIX5, FAM227B, FBXL16, NBPF11, HELB, MDH1B, SDHAF3, ARHGAP22, CRIPTO3, GHR, CD3G, SLC13A4, URGCP-MRPS24, ICAM3, HMGN5, LHFPL6, CLNS1A, MCAT, PDE3A, EPB41L4A, PCOLCE, GLS2, NDUFAF7, RAPGEFL1, SPATA24, VPS33A, CEBPB, DVL1, KLLN, CALHM6, KLF16, NSUN2, IRF3, NECAB3, MCM5, CPS1, OMA1, RSPO2, TIMM9, BOP1, DENND3, SF3A3, NME6, PRKAG2, WDR46, MRPL22, ATP6V0D2, PCDH10, KLF10, SLC35D4, POPDC3, ZNF696, BCLAF3, CYB561D1, HLA-DQA1, GSTT2B, F3, RFPL4A, MAPKAPK3, SIN3B, RRP8, CCDC86, PECAM1, CTSO, MRPL1, SLC6A20, ZNRD2, GLB1L3, DDX49, DNAAF6, OSGEP, TAF13, MRPS9, ISY1, NELL2, RRP15, PPP4R4, HLF, TP53AIP1, PLCL1, LRRN1, SYT16, ARSB, RCN3, LYPLAL1, SGF29, CLEC4C, ALS2CL, ZNF879, NOP16, CBS, EIF3H, TOX, USP43, ZNF317, BTNL9, BNIPL, CFAP418, DCAF13, B3GNT4, A1BG, HSD3B7, RPL36AL, BAG2, RAB26, EDNRA, HDAC10, TNIK, CNIH3, ETV3, TMEM67, GMPR2, CYP3A4, FAM110A, IL32, SLC25A19, FTL, RGS16, ESRRG, CCDC59, ABHD17A, PPP1R13B, GPD1, DNAAF2, FBXL12, SZT2, ADSL, PF4V1, NFKBIZ, C14orf93, PSMA3, KCNQ2, NUDCD1, SCN2B, MTFP1, SPANXN5, PHB1, SMIM43, POC1B-GALNT4, CXCL17, SCN1B, DDI2, CPLANE2, LRRC27, TSPAN2, MC2R, NEK8, CERS1, MPI, ANAPC4, DNPH1, SLC43A1, LAMC3, B3GNT3, SLC43A2, IRGM, ACTR3C, WDR27, POU5F1, FABP5, ZNF19, SYPL2, MAGEB10, ZNF219, CAMKK1, HIP1R, SCAMP1, DARS2, PCK2, ARV1, CFAP69, DPP6, GALNT5, UBLCP1, GREM2, CAPNS2, BCAT2, TMEM167A, CACNA2D1, RAD51B, CMSS1, FLNB, C18orf21, ADCK1, RPS4Y1, ZKSCAN7, TTBK2, ACYP1, ACTA1, ETV5, DPF1, RBFA, PADI3, CTH, PACRG, CD52, IL2RA, NRG4, LRRC2, INHBB, BOD1L2, SLC15A2, NEGR1, PRAME, SLC75A1, DNAAF3, LFNG, MVK, GAR1, RHOJ, CLCN4, GDPD1, TIPIN, MEGF11, CACNB4, ZBTB48, ATP2A1, MLST8, SERPINI1, BDKRB2, IKZF2, CNGB1, MRGPRX3, C11orf96, SIK1, HAL, FAM81A, TIGD2, EHD3, MRPL35, TDRD6, EPHA3, FARSB, DRC3, C5orf63, NME1, LDB3, TAGLN, TMED7-TICAM2, NECTIN4, CCDC85A, MRPS23, GLIPR1, MRPL21, ELP4, PPID, PRMT9, CHORDC1, MICOS10-NBL1, CC2D2B, LRRN4CL, APRT, UQCC4, SLC35E2B, DPF2, ABCB5, ACOT11, CRABP1, HOXB6, PWWP3B, SLC1A2, ARSJ, ZNF543, CCL27, SH3PXD2A, TRNT1, ENPEP, DHODH, RPL34, CDC42BPB, CNNM4, ZNF778, CINP, TMPRSS11B, DOCK6, TTC1, ARHGEF25, GJD4, BCAR3, LRRC46, CRYZ, ZFYVE28, SYT1, EMILIN2, CAMKK2, COTL1, ZEB1, PPP1R1A, OAZ2, CCDC71, EPN3, PKNOX2, MRPL34, EPS8L1, VN1R2, RIOK2, ATXN1L, GFER, SH2B1, CALCB, NIFK, WASHC2A, CRISPLD2, PCBP4, SOX7, RANBP3, CTF1, ITPA, CR1L, DEPTOR, NOL11, ZNF408, LRP2BP, RPL37, TRIM29, WNK4, KRT13, NOL12, PRKAB1, TOP1MT, TINAGL1, MAB21L1, QDPR, NUDT11, HSCB, TRIM72, KCNH6, PTPRB, EIF2A, WT1, PPM1J, CCDC85B, RBM12, HDGFL2, ZNF865, GALNT13, TMEM59L, STAMBPL1, MAN2A1, GNB5, RORB, RLIG1, ZNF444, ERN1, SEC14L4, RRS1, ECI1, GLI1, TMEM236, ZBTB17, GALNT16, L3HYPDH, CHCHD10, GAMT, CHDH, TMEM106A, ZNF488, HYAL4, GCNA, EFNA3, ZNF559, PVALB, VSIG1, BSN, SIDT1, GDF6, RNF19B, ANKRD34B, MCIDAS, CCHCR1, STEAP1, ST8SIA4, PLA2G2D, NES, C1orf53, SRXN1, THEM5, NOP9, CCNH, YJU2, FOS, HTR3B, TTC27, SALL3, ESR2, SERHL2, RUBCN, AIPL1, EGF, CCDC62, TRIAP1, ABCA2, H2BC14, OVGP1, MBLAC1, HHIP, ACVR1, MINK1, BRIX1, GFRA2, EFCAB10, COL1A1, INHBE, EREG, KMT5C, AATF, SPHK2, HSPA1L, GTF2H2C_2, ZNF670, GIGYF1, TCN2, NOVA1, NGDN, SLC22A17, PLLP, PDCD5, MFAP3L, PUSL1, THSD1, MAGOH, TRMT2A, LRFN3, TRAF1, ANKDD1A, SNX33, ARRB1, FCGBP, KLHL29, INTS13, SYP, CCND1, PEX2, PI3, MAP1LC3B2, ZNF454, LILRB1, KANK4, ITGAL, TIGD6, PLEKHO1, PPP1R3F, KLF7, NUAK2, POP5, CACNA1H, SPTSSA, RTL10, TSHZ2, SSX2B, SH2D3A, GALK2, BRAF, SPNS1, SYNJ2BP-COX16, ZNF622, C22orf23, FASTK, UEVLD, PTAFR, TNFAIP3, PSMC6, SUB1, PLPP5, SNAP25, KCNK2, EPPIN, POLR3B, FKBP8, HYDIN, HMOX1, ZNF484, DGAT1, TRIM6-TRIM34, MRPL10, RETSAT, RBM15, ATP8B2, ZSCAN20, TBX1, ROBO2, GZF1, ANKS1B, TMPPE, SAMD15, PDE6A, ERN2, RPS29, RNASE7, SNU13, AKR1D1, TNFSF12-TNFSF13, FBXL22, UTP6, STAR, CASP14, SMOX, ASL, ZNF551, MOCS1, FKBP3, DPYD, IL40, ZBTB37, ZNF7, ZNF415, FASTKD1, CYP1A1, CACNA2D2, SHROOM4, ALX4, RBM3, EAF2, KLK10, VWDE, ZNF813, NPPC, P2RY11, CCT5, TMEM100, KLRC3, PPP1R37, TACSTD2, KCNMA1, SMN1, WDR73, ABCG1, CITED1, PDHA2, COG8, TRPV2, NKAIN1, ZNF713, ASPRV1, RAB30, MRPL13, PMPCA, ZNF169, TNFAIP2, COL13A1, METRNL, CARMIL2, SLC4A7, ENPP6, FPGT-TNNI3K, ZNF347, LGALS7B, PRR23A, PLA2G4C, PTCH2, SELENOM, NR2F1, MPC1, PRKX, NDRG1, FAM124A, TGFB1, GPR82, HCN3, NKX3-2, EXOSC5, TGDS, PRPF31, TRMT61A, VIPAS39, VDR, CNTN1, ASMTL, NUPR1, RAB2B, IAPP, ERF, RAB39A, ABCD2, ITGB4, TNFSF15, MTBP, NSA2, RAB42, ZNF414, GABRA5, SCG3, BAIAP2, ZDHHC22, CCDC134, MAP2K5, UTP14A, SIX1, PSMA6, VAMP1, ABCB9, CENPK, TMEM186, MRPL23, FUT9, ZNF662, CNTNAP4, KCNB2, AHDC1, RIOX2, FLYWCH2, INSM1, RABEP2, DAGLA, MYOZ3, ACVR2B, ODAD4, PSMB10, COL16A1, AP5Z1, RPS19BP1, RPS10, TUT1, CASP10, ENTPD1, ABHD18, KIAA0825, PFN4, KHDRBS3, ATPSCKMT, LRCH4, ADISSP, ZDHHC14, ZCCHC12, SKIC2, ATP5MC1, TSNARE1, MTHFD2, ROGDI, DUSP7, BTF3, SPRING1, FAM168A, RAB13, IL1R1, INPP5D, DHRS2, TUBA4B, AFMID, NMUR1, LRRC73, PAICS, MFSD2A, RSPH1, IMPDH2, FCRL1, TNFAIP8, PAK1IP1, CASKIN1, CCDC17, OLIG2, ZNF69, PRKD1, CDR2L, LRP1, LTB4R, SERP1, SH3PXD2B, NCOA2, IL1A, PES1, ACTG2, ZNF684, DDIAS, FAM184B, TEDC1, TNS2, CNOT3, AP4B1, EMC9, TBKBP1, PLXNC1, EIF1AY, MRAP2, HOMER3, SLC5A2, MAP1A, STK10, RAET1G, TENT5C, NPAP1, EMP1, MTRR, DUSP28, SEMA7A, DRC2, POLR1C, LCE2B, DDX47, EIF2D, FAHD2B, ST3GAL4, SPAG17, TDP1, CCM2, KRTAP21-2, DNAH14, FPGT, SLC30A8, CELF4, NAP1L3, SPRR1B, TPPP, GPR37L1, FAM151B, AXIN1, ADAM33, SOX5, GBA1, FZD1, S100A4, FRS3, SLC24A2, MVP, BOLA1, EPHA5, ASAH2B, S100A7A, SEMA6D, TDO2, SPON1, LRRC37A2, ANKK1, UTP15, TBX3, MORN1, PDCD2L, ARSF, MYH3

Column: 12864_2018_4810_MOESM6_ESM.xlsx-Risk_Up_Down-Unnamed_1
Genes (320): ZNF711, HTRA1, HOXD3, BICD2, PRKACB, ZNF91, ANKRD18A, AP1AR, MKX, AFF2, EBF4, AMOT, KRT6B, TBL1XR1, PDPK1, CXADR, IKBKB, PUM2, SETX, C10orf67, UFSP1, RHBDL3, RBM24, IL11RA, ELP1, HPCAL1, HLA-C, ITGAV, PRUNE2, ANKRD37, REV1, GCNT1, TUSC1, GFI1, ZNF83, SCARA3, E2F7, ACP7, SLC71A2, GPC3, UBE2R2, PRR7, SMTNL2, EMCN, LPL, IRF2BP2, GPR37, PTPN13, CKLF, ZNF25, ERCC6L2, SLC49A4, DPYSL2, ZMYND11, DSE, FBXL20, USP20, PLEKHA3, SYDE1, ZMYM1, PEX39, AGGF1, HLA-B, IFNGR2, IFT81, PPP3CB, LIFR, RBM6, NT5M, CCDC122, C9orf43, COBLL1, TIMP2, NECTIN2, ZNF667, INPP5J, DPY19L1, GBGT1, PTBP3, BRD3, AHI1, LGR5, CGA, ID4, CLCN5, EIF4E3, TLN1, GOLT1A, ZNF165, REEP3, RBM43, FGD1, SEC24B, LPIN1, TBXAS1, RRAS, SPIRE2, SORBS1, ZNF563, MMD, PNKD, FKBP15, ZNF564, TMEM260, ZNF253, MMAB, PRRC2B, KLHL9, KIRREL1, SPATA6L, TXNRD3, EHD2, FAM120A, TMEM8B, STXBP1, ARPC5L, LTK, BAG4, HSF2BP, ANKRD24, LRCH3, C2orf69, GEN1, CARD9, MEI1, OVOL2, ENTPD7, LAMB2, C21orf58, TMEM129, CCDC15, HACD1, SKIL, CYP2C18, SLC16A13, LONRF2, GMIP, SERP2, MAPK8IP1, FAT3, ADAP2, SRGAP2, EDEM3, ST20-MTHFS, CCDC178, GPRASP1, RFK, ASPM, COL4A4, RPS6KA5, TDRD7, FOXB1, SHE, CNTRL, IL15, MYEF2, GOLGA2, ZNF433, KBTBD2, BOLA2B, STX11, TUSC3, PHF2, HLCS, ANKRD20A1, CD109, HBQ1, NUDT22, ECEL1, DOP1A, BRINP2, ZNF486, GOLM1, NR4A3, RAB27B, NR2F2, KLF15, SDR16C5, SLC25A24, AGFG2, GPR137B, PXDN, SLC2A10, SAMD8, PCDH19, KHDC1, HLA-E, TBC1D3, NR2C2, CARD6, SYCP2, PIPOX, RAP1GAP, CEP55, DSC2, EPHA4, SLC24A1, DNER, CARD19, ERVMER34-1, TMBIM1, SYCE3, CMTM6, TLE4, PIP5K1C, MIB2, PRSS12, RIGI, SLC66A2, MIA3, GNPTAB, TTC39B, C19orf12, INTS6L, KDSR, FBLN5, TERF2, PALM2AKAP2, MARCHF5, MELTF, ARHGAP35, APOD, PCED1A, SUSD1, PI4K2B, SEC16A, MMP24, IGF2R, SRL, RASSF7, ADAMTS1, SPIN1, PGAP4, TRAF4, INSIG1, DENND4C, ZNF862, CNPY3, PCDHA7, PROSER3, PLXNA3, TAB2, SMCHD1, RBPMS2, SPAG6, RPS6KA1, MEIOC, KRT15, NPAT, EFNB3, IRS4, CDK3, ZNF395, BCL11A, ETNK1, HGSNAT, TPST1, RCN2, ZFYVE27, ALG2, ADAMTS5, GIT2, RGL2, TWSG1, GPC1, NUTM2D, ZNF608, ZNF160, NUP210, ZNF468, ZNF117, LOC728392, BOD1L1, BEND2, RAB43, GAS7, MIDN, JAK3, FADS1, SLC26A11, RXYLT1, DAPK1, TGFBR1, DRC12, ACD, SYTL5, PPP1R26, HIGD2B, PLAAT1, ZDHHC12, MYO5C, AP4E1, HLA-DPB1, UNC93B1, SACK1B, ZBTB8B, RAB14, PPP6R1, CPD, ZFAND5, EML3, SCEL, FOCAD, BAIAP3, NAA35, RAB40AL, RTL4, SVBP, ABI2, LGALS3, TRIM34, FN1, NPC1, ZNF512B, SFRP1, CABYR, PABIR1, ERP44, NEK6, PSIP1

Column: 12864_2018_4810_MOESM6_ESM.xlsx-Risk_Up_Down-Unnamed_7
Genes (20): HLA-DOA, IL1R1, HSPA1L, MME, HLA-C, IL4R, CD36, IL2RA, HLA-DMB, HLA-DQA1, HLA-DPB1, CD44, HSPA4, RFXANK, CD3G, IL1A, HLA-E, HLA-B, KLRC3, IL11RA

Column: 12864_2018_4810_MOESM6_ESM.xlsx-Risk_Up_Down-Unnamed_19
Genes (14): RFXANK, HLA-DOA, HSPA4, HLA-E, HLA-DQA1, HSPA1L, KLRC3, HLA-B, HLA-C, TAP1, HLA-DMB, TAPBP, HSPA2, HLA-DPB1
